Paper: PMC5085673
Gene lists read by software from the paper's tables and supplementary files (Rummagene). Names were converted to human gene symbols, whatever the organism studied; row order is not kept.

Column: ijms-17-01640.nxml--Gene_1
Caption: and catabolic phenotype. S18, Actin and glyceraldehyde-3-phosphate dehydrogenase (GAPDH) were used as housekeeping genes (**Table 3**)  TaqMan primers and sequence numbers used for qPCR analysisADAMTS4MMP1MMP3MMP13TIMP1Collagen 1Collagen 2Aggrecan
Genes (5): ADAMTS4, MMP1, MMP13, MMP3, TIMP1
